Paper: PMC12629791
Source: Rummagene, which extracts columns of genes from supplementary tables. Genes are given as human symbols even where the study used another organism, and not in the table's order.

Column: mmc1.pdf-6-CXCL13; mmc5.pdf-25-CXCL13
Genes (22): HSPA1A, ID3, SLA2, CCL4L2, RGS1, TTN, PHLDA1, SNX9, VCAM1, RBPJ, RHOB, ENTPD1, HSPA1B, DNAJB1, DNAJA1, SNAP47, HSPH1, DUSP4, CD27, LAG3, GATA3, CTLA4

Column: mmc2.xlsx-ST1-Table_S1_Top_100_genes_showing_strong_correlation_with_pseudotime_Related_to_Figure_2
Genes (100): PDCD1, SNAP47, USP36, DUSP4, ZFP36, EZR, DUSP10, ICOS, VPS37B, STK17B, PFKFB3, CD200R1, TSC22D3, TNFRSF9, SARAF, HSPH1, PHLDA1, RNF19A, HSPA1A, ENTPD1, CTLA4, PPP1R16B, SLC7A5, ADGRE5, DNAJB6, GALM, CD44, HSPD1, MCL1, CREM, TNFAIP3, ITM2C, OASL, TTN, CXCR4, CD74, TOX, GSPT1, HSP90AA1, NOP58, SLA2, IVNS1ABP, AHSA1, CACYBP, HNRNPLL, SRGN, NAB1, SNX9, DUSP16, SEC14L1, HSPA4, DNAJA1, TSPYL2, CCDC141, BPGM, STIP1, TUBA1A, PDE4DIP, FKBP4, HSPE1, CHORDC1, HLA-DQA1, G3BP2, RGS1, HSPA8, SRRT, SH2D2A, TUBA4A, SRSF7, RANBP2, VCAM1, GATA3, SQSTM1, KLF6, CD82, PER1, CYCS, CEMIP2, PTGES3, LAG3, JUND, KPNA2, HAVCR2, UBB, LYST, DNAJB1, BHLHE40, HSP90AB1, HSPA1B, MYADM, SYTL3, STAT3, YPEL5, CD27, NR4A2, UBC, NASP, ZNF331, HLA-DRA, LEPROTL1
